Paper: PMC10522422 (part 1 of 2)
Source: Rummagene, which extracts columns of genes from supplementary tables. Genes are given as human symbols even where the study used another organism, and not in the table's order.

Column: 3804605.f1.xlsx-ALL-SIL-CLOSEST_GENE
Caption: Putative super enhancers identified in each of the 7T-ALL cell lines  Click here for additional data file
Genes (589): ABCC8, ABCG1, ACOT7, ACSF3, ACTB, ACTL9, ADA, ADCY7, ADGRE5, ADGRG1, AEBP1, AFF1, AHDC1, AHNAK, AHRR, AKNA, ALDH3B2, AMZ2, ANKFN1, ANKLE2, ANKRD13D, ANP32A, ANP32B, ANXA2R, AP2S1, APOLD1, ARFGAP1, ARHGAP22, ARHGAP9, ARHGDIB, ARHGEF18, ARID1A, ARID2, ARID4B, ARL4C, ARRDC2, ARSG, ASF1A, ATG16L2, ATP13A1, ATP2B4, AZIN1, AZIN2, BAIAP2, BATF, BAZ1B, BCL11B, BCL2, BCL6, BCL7A, BCOR, BCR, BIK, BMF, BTBD19, C10orf105, C12orf75, C20orf203, C3orf18, C6orf89, CA6, CAPG, CARHSP1, CARM1, CASP8, CBFA2T3, CBS, CBX3, CBX4, CBX5, CCDC167, CCDC69, CCDC97, CCND3, CCNE2, CCR4, CCR7, CCR8, CD180, CD2, CD247, CD248, CD320, CD38, CD3D, CD5, CD6, CD7, CD82, CDK6, CDKN2C, CDT1, CEL, CELF2, CEP70, CFLAR, CFTR, CGAS, CHDH, CHFR, CHMP4B, CHST11, CHST2, CHSY1, CIC, CISH, CLEC16A, CLN3, CMIP, CNBP, CNIH3, CNOT6L, CNPY3, CORO1A, CPT1A, CSK, CTBP1, CTCF, CTSD, CUX1, CUX2, CXXC5, CXorf65, CYFIP2, CYP11A1, CYTH1, CYTH4, DAD1, DCAF7, DDX6, DEF6, DENND10, DENND1B, DENND2D, DGKA, DISP3, DNMT1, DPEP1, DPP4, DRD5, DTX1, DUSP4, DUSP6, DYNC2I1, DYRK1A, E2F2, EDEM1, EDN2, EEF1A1, EEF2K, EEIG1, EHMT1, ELF1, EMP3, EPHB1, EPS8L3, ESYT2, EVL, EVPL, FAAP20, FADS2, FAM107B, FAM78A, FASN, FBLN2, FBRSL1, FCHSD2, FDFT1, FGD2, FGR, FKBP5, FMNL3, FNBP1, FOXJ1, FOXN3, FUS, FXYD2, FYB1, FYN, G6PC3, GAB2, GALNT2, GASK1A, GATA3, GATAD2A, GFI1, GIMAP2, GNA12, GNB1, GNB1L, GNB5, GNGT2, GNPTAB, GOLGA4, GPR17, GPR18, GPR68, GRAMD4, GRAP2, GRB2, GRK2, GRK5, GSE1, GTF2I, H1-2, H2BC11, H2BC12, H2BC17, H3C11, H3C4, H4C1, H4C2, HADH, HAS3, HASPIN, HDAC7, HEATR3, HENMT1, HERPUD1, HIVEP3, HKDC1, HMGB2, HNRNPD, HNRNPF, HNRNPU, HS6ST1, HUS1B, IER2, IFITM1, IGFBP4, IGSF9B, IKZF1, IKZF2, IKZF3, IL32, ILRUN, INF2, INPP4A, INPP5A, IQSEC1, IRF1, IRF2BP2, IRF2BPL, IRS2, ISYNA1, ITGA4, ITGAL, ITGB7, JADE1, JAK3, JAKMIP1, JMJD6, KCNAB2, KEAP1, KHDRBS1, KIF21B, KLC2, KLF13, KLF6, KLHDC4, KLLN, KMT2A, KRAS, LAT, LCK, LCP2, LDB1, LEO1, LEPROTL1, LETM1, LIF, LIME1, LIN28B, LPAR5, LPXN, LRRC38, LRRC41, LUC7L2, LYL1, LZTFL1, LZTS1, MAD1L1, MAD2L1BP, MAFA, MAL, MAML3, MAP7D1, MAPK6, MAZ, MBLAC1, MBNL1, MCFD2, MCHR1, MCM5, MCTS2, MDM4, MEF2D, MEGF6, MFHAS1, MGLL, MND1, MORN3, MSL2, MSN, MTHFD2, MTIF3, MTNR1A, MTRFR, MYB, MYH9, MYO18A, MYO18B, MYO1G, MZB1, NCALD, NCK2, NCR2, NDUFAF8, NDUFV2, NEDD9, NEIL3, NEK6, NEMP1, NFATC1, NFATC3, NKG7, NLRC5, NLRP6, NMUR1, NR1D1, NRXN2, NRXN3, NTSR1, NUCB2, NUP210, OR4E2, ORAI2, ORAI3, OSBPL5, OSM, P2RX4, PAFAH2, PALM2AKAP2, PBXIP1, PCMTD1, PDLIM2, PGGHG, PGLS, PGPEP1L, PHYHIP, PIK3R6, PIM1, PITPNM2, PLB1, PLEC, PLEKHA2, PLEKHF1, PLEKHO1, PLGLB1, PLXND1, PMF1, POLD4, PPCDC, PPP1CB, PPP1R37, PPP1R9B, PPP2R5C, PPP3CC, PPP4C, PPP6R1, PRAM1, PREX1, PRKCH, PRKD2, PRKDC, PRMT2IP, PRMT7, PRSS2, PSAP, PSMA6, PSTPIP1, PTGER4, PTGIS, PTK2B, PTK7, PTMA, PTP4A2, PTP4A3, PTPN3, PTPRCAP, PVRIG, PWWP2B, PXDN, RAB37, RAB3D, RAB43, RAB5IF, RAC2, RAD21, RAI1, RALGDS, RANBP3, RASA3, RASSF1, RASSF5, RB1CC1, RBCK1, RBM14, RBM38, RCBTB2, RCSD1, RDH10, REPIN1, RFX1, RGPD2, RGS10, RHOH, RIN3, RINL, RIPOR2, RNASEH2B, RNF125, RNF144A, RNF187, RNF213, RNF44, RPS15A, RRBP1, RREB1, RRM2, RUFY3, RUNX3, S100P, S1PR4, SAFB2, SASH3, SCAI, SCGB3A1, SEC14L1, SEC31B, SEMA4D, SEPHS2, SERINC5, SETD5, SETD7, SH2B3, SH3BGRL3, SH3BP1, SH3BP2, SH3TC1, SHANK1, SHQ1, SIGIRR, SIPA1L3, SIVA1, SKI, SLA, SLAMF1, SLBP, SLC19A1, SLC1A5, SLC25A10, SLC29A1, SLC35B1, SLC35E1, SLC38A1, SLC39A10, SLC3A2, SLC6A6, SLC7A6, SLFN14, SMAD3, SMAD6, SMG1, SMG6, SMG9, SMIM3, SNTG2, SOCS1, SOCS2, SOS1, SOX4, SP1, SP3, SPEN, SPG7, SPN, SPTBN1, SREBF2, SRSF3, SSBP3, ST3GAL1, STAT5A, STAU2, STK10, STK17B, STK40, STMN1, STOML1, STT3B, SUMO2, SUN5, SUSD2, SYNE2, SYNJ2, TARP, TBC1D10C, TBC1D16, TBC1D2B, TBCC, TBL1XR1, TCF12, TCF7, TCFL5, TES, TESC, TEX44, TFRC, TGFB1I1, TIMP3, TKT, TLR5, TLR9, TLX1, TMC6, TMEM131L, TMEM187, TMEM217, TMSB4X, TNFAIP8, TNFRSF1A, TNFSF10, TNRC6C, TOB2, TOGARAM2, TOX, TRAF3IP2, TRAM2, TRAPPC10, TRAPPC9, TREML2, TRIM14, TRIM8, TTC9, TXNIP, UBALD2, UBASH3A, UBASH3B, UBE2J1, UBTF, UCK2, UCP2, UGP2, UNC13D, UNK, UNKL, USP32, UTP3, UTRN, VANGL1, VAV1, VIPR2, VPS26C, VXN, WDR1, WDR37, WIPF1, WIPI1, WT1, XBP1, XPO1, XYLT1, YWHAZ, YY1, ZAP70, ZBTB25, ZBTB7A, ZC3H4, ZC3H7A, ZC3HAV1, ZDHHC18, ZDHHC19, ZFP36L1, ZFP36L2, ZMIZ1, ZNF217, ZNF385A, ZNF750, ZNRF1

Column: 3804605.f1.xlsx-DND-41-OVERLAP_GENES
Caption: Putative super enhancers identified in each of the 7T-ALL cell lines  Click here for additional data file
Genes (323): AAK1, ABCC8, ABCG1, ABHD17B, ACOXL, ADAMTS17, ADARB2, AEBP2, AFF1, AFF3, AHI1, AKAP7, AKNA, AMBRA1, AMN1, ANKFN1, ANKRD28, ANKRD33B, ANKRD44, ANTXR2, ANXA1, ANXA6, APBB1IP, APOL3, ARHGAP15, ARHGAP25, ARHGDIB, ARHGEF3, ARHGEF7, ARID1A, ARL4C, ARPP21, ARRDC2, ASB4, ATP2B4, ATP6V1B2, ATP8A2, ATXN7L1, BCL2, BCL6, BCR, BLK, BMPR1B, BTD, BUB1, CALN1, CAMK1D, CASP8, CCDC12, CCDC69, CCDC88C, CCL1, CCM2, CCND3, CCR7, CD1A, CD2, CD247, CD28, CD34, CD3E, CD48, CD58, CD69, CD7, CD82, CD8B, CD96, CD99, CDK6, CDKN2C, CELF2, CHST11, CHST2, CISH, CLPTM1L, CMIP, CMTM7, CPNE5, CRADD, CUX1, CXCR4, CXXC5, CYBB, DCK, DENND1B, DGKZ, DIAPH1, DIPK1A, DNTT, DOCK9, DUSP6, EEPD1, EHBP1, ELF1, ELOVL4, EMB, EMID1, ERAP1, ETV6, EVA1A, EVL, EXOC4, EXOSC9, FADS2, FAM117A, FAM78A, FAT3, FGD5, FHIT, FLNB, FMNL1, FMNL3, FNBP1, FOXP1, FRMD4A, FRMD4B, FTO, FYB1, FYCO1, GAB3, GALNT2, GALNT7, GAS7, GFI1, GIMAP7, GLRX, GNAQ, GNG2, GRAP2, GRB2, GRK2, H1-2, H2AC4, H2BC11, H2BC5, H4C2, H4C5, H6PD, HDAC4, HHIP, HIRA, HIVEP3, HMGN4, HMHB1, HNRNPF, HORMAD2, HSPA8, HYDIN, ICOS, IER5, IFTAP, IKZF1, IKZF2, IL16, INPP4B, INPP5A, IQSEC1, IRF2BP2, IRS2, ITGAE, ITK, ITPR1, ITPR2, KIAA1614, KLF12, KLF6, LAIR1, LCP1, LCP2, LNPEP, LRRC2, LRRC38, LZTFL1, MACF1, MACROH2A1, MAD1L1, MAML2, MAPKAPK3, MBP, MBTPS1, MEF2D, MFHAS1, MICAL2, MME, MND1, MOB3A, MSI2, MSL2, MSN, MTUS2, MYO18A, NABP1, NCK1, NDFIP2, NDST3, NDUFA10, NEIL3, NEK7, NR3C1, NSMCE1, NUCB2, NUP210, OR10T2, PAFAH2, PAG1, PCGF5, PELI2, PEX14, PEX5L, PIK3R1, PIK3R5, PIK3R6, PLCB1, PLCH1, PLXND1, POLG, POLR1A, PPARG, PRKCB, PRKCH, PRKCQ, PSAP, PTGER2, PTGER4, PTP4A2, PTPN2, PTPN3, PTPRN2, PTPRO, PXK, PXYLP1, RAB11FIP1, RAC2, RAG1, RAPGEF5, RASA3, RASSF5, RBM33, RCBTB2, RCSD1, REPIN1, RGS1, RGS10, RGS9, RHOH, RIPK4, RIPOR2, RNF157, RNLS, RORC, RPTOR, RRM2, S100A11, SAMSN1, SDK2, SEC31B, SEMA4D, SERINC5, SH2D1A, SIT1, SLC14A2, SLC39A10, SLC4A10, SLC7A5, SLC9A9, SMG6, SMPD3, SOX4, SPRED2, SPSB1, SPTBN1, SRPK2, SSBP2, ST8SIA4, STAT4, STAU2, STIM1, STK17B, STT3B, TASP1, TBC1D10C, TBCD, TENT5C, TESC, TESPA1, TFDP2, TGFBR2, TMEM131L, TMPRSS13, TMSB4X, TNFAIP8, TNFRSF13B, TNFRSF1A, TNFSF10, TNFSF8, TOX, TRAPPC9, TRIB2, TXNRD2, UBAC2, UBASH3A, UBASH3B, UGP2, UGT3A2, UST, UTRN, VAV3, VPS13D, VSX1, WDR25, WIPF1, WT1, WWOX, XBP1, ZAP70, ZC3HAV1, ZMIZ1, ZNF184, ZNF217, ZNF516, ZNF595, ZSCAN25

Column: 3804605.f1.xlsx-DND-41-CLOSEST_GENE
Caption: Putative super enhancers identified in each of the 7T-ALL cell lines  Click here for additional data file
Genes (475): AAK1, ABCG1, ABHD17B, ACKR3, ACOT11, ACOXL, ADA, ADAMTS17, ADORA2A, AEBP2, AFF1, AFF3, AKAP7, AKNA, ALDH3B2, AMBRA1, AMN1, AMZ1, AMZ2, ANAPC1, ANGPT2, ANKFN1, ANKRD28, ANKRD33B, ANKRD7, ANTXR2, ANTXRL, ANXA1, ANXA6, APBB1IP, APOA1, APOL3, APOLD1, ARHGAP15, ARHGAP25, ARHGDIB, ARHGEF3, ARHGEF7, ARID1A, ARID4B, ARL4C, ARL5C, ARPP21, ARRDC2, ASB4, ATM, ATP2B4, ATXN7L1, BARHL2, BCL2, BCL6, BCR, BLK, BMPR1B, BTD, BTG2, BUB1, C10orf105, C16orf78, C3orf18, CALN1, CAPG, CASP8, CASTOR1, CBS, CCDC12, CCDC138, CCDC69, CCDC88C, CCL1, CCM2, CCND3, CCR7, CCR8, CCR9, CD180, CD1A, CD1E, CD2, CD247, CD28, CD34, CD38, CD3E, CD3G, CD48, CD53, CD69, CD7, CD82, CD96, CD99, CDK6, CDKN2A, CDKN2C, CDPF1, CDT1, CELF2, CHST11, CHST15, CHST2, CISH, CMIP, CMTM7, CPNE5, CROCC, CTCF, CUX1, CXCR4, CXXC5, CXorf65, CYBB, CYFIP2, DAD1, DAOA, DCK, DDIT4, DEFA4, DENND10, DENND1B, DENND2D, DGKA, DGKZ, DIAPH1, DIPK1A, DNAJC5B, DNTT, DOCK9, DPP4, DTX1, DUSP4, DUSP6, EDEM1, EGFL7, EGLN3, EHBP1, ELF1, ELOVL4, EMB, EMID1, EPS8L3, ERAP1, ESF1, ETS1, ETV6, EVA1A, EVL, EXOSC9, FADS2, FAM117A, FAM78A, FAM9C, FCGBP, FCMR, FGD2, FGR, FLNB, FMNL1, FMNL3, FOXN3, FRMD4B, FXYD2, FYB1, FYCO1, GAB2, GAB3, GALNT2, GAS7, GATA3, GBP5, GFI1, GIMAP2, GIMAP5, GIMAP7, GKN2, GLRX, GMFG, GNAQ, GNB1L, GNG2, GPR17, GPR174, GPR68, GRAMD4, GRAP2, GRK2, H1-2, H2AC4, H2BC11, H2BC5, H4C2, H4C5, H6PD, HASPIN, HBS1L, HDAC4, HIRA, HIVEP3, HMGN4, HMHB1, HNRNPF, HS6ST1, HSPA8, HYDIN, ICOS, IER5, IFITM3, IFNAR1, IFNAR2, IGFBP2, IGLL5, IKZF1, IKZF2, IL16, IL19, IL32, IL7R, INPP4B, INPP5A, IPCEF1, IQSEC1, IRF1, IRF2BP2, IRS2, IRX1, IRX5, ITGA4, ITGB2, ITK, ITPR2, KAZN, KCNJ11, KDM8, KIAA1614, KLF12, KLF6, KLLN, LAIR1, LAT2, LCK, LCP1, LCP2, LDHD, LEF1, LNPEP, LPP, LRP12, LRRC38, LZTFL1, LZTS1, MACF1, MACROH2A1, MAD1L1, MAF, MAL, MAP3K7, MAPKAPK3, MATCAP2, MBNL1, MBP, MBTPS1, MCHR1, MDM4, MED9, MEF2D, MFHAS1, MICAL2, MME, MND1, MNS1, MOB3A, MSL1, MSL2, MSN, MSR1, MTF2, MTIF3, MTNR1B, MTUS2, MYO18A, MZB1, NABP1, NCK1, NDUFA10, NEIL3, NEK7, NFATC3, NR3C1, NREP, NSMAF, NUCB2, NUP210, OLIG3, OR10R2, OR10T2, OR4M2, OXNAD1, PAFAH2, PAG1, PALM2AKAP2, PCGF5, PELI2, PELO, PEX14, PEX5L, PFKP, PGAP1, PIK3CD, PIK3R1, PIK3R5, PIK3R6, PIM1, PLCB1, PLCH1, PLEKHG4B, PLGLB1, PLXNC1, PLXND1, POLG, PPARG, PPP1R2C, PRDM1, PRDM8, PRKCB, PRKCH, PRKCQ, PRMT7, PRPF18, PRRX1, PRSS2, PSAP, PSMA6, PTEN, PTGER2, PTGER4, PTMA, PTP4A2, PTPN2, PTPN3, PTPRO, PXK, PXYLP1, RAB11FIP1, RAC2, RAG1, RAG2, RAPGEF5, RASA3, RASSF5, RB1CC1, RCBTB2, RCSD1, RDH10, REPIN1, RESF1, RGPD2, RGS1, RGS10, RGS9, RHOH, RIPK4, RIPOR2, RNASEH2B, RNF144A, RNF157, RNLS, RORC, RPTOR, RRAS2, RRM2, RUFY3, S100A11, SAMSN1, SASH3, SDK2, SEC31B, SELL, SELPLG, SEMA4D, SERINC5, SFMBT2, SH2D1A, SH3BGRL3, SHH, SHISA2, SIM1, SIT1, SLA, SLAMF1, SLC14A1, SLC14A2, SLC25A19, SLC39A10, SLC4A8, SLC7A5, SLC7A6, SLFN14, SMG6, SMIM11, SMPD3, SNX5, SOCS1, SOX4, SPEN, SPP2, SPRED2, SPSB1, SPTBN1, SRPK2, SSBP2, ST8SIA4, STAT1, STK17B, STT3B, SUN5, SVIL, TAB2, TASP1, TBC1D10C, TC2N, TENT5C, TES, TESC, TESPA1, TFDP2, TGFBR2, TK2, TMEM131L, TMEM18, TMEM217, TMPRSS13, TMSB4X, TNFAIP8, TNFRSF13B, TNFRSF1A, TNFSF10, TNFSF8, TOP1, TOX, TRAF3IP2, TRAPPC9, TRIB2, TRIM33, TSHR, UBAC2, UBASH3A, UBASH3B, UBE2J1, UGP2, UGT3A2, URB2, UTRN, VAV3, VCX3A, VSX1, WDR25, WIPF1, WT1, XBP1, XCL2, XCR1, XKR5, ZAP70, ZC3HAV1, ZDHHC19, ZFP36L2, ZMIZ1, ZNF184, ZNF217, ZNF429, ZNF438, ZNF516, ZNF595, ZNF750, ZSCAN25

Column: 3804605.f1.xlsx-Jurkat-OVERLAP_GENES
Caption: Putative super enhancers identified in each of the 7T-ALL cell lines  Click here for additional data file
Genes (364): ABCA4, ABCG1, ABHD17B, ABLIM1, ACADM, ACSF3, ADAMTS17, ADAR, ADD3, AEBP1, AFF1, AIP, AK8, AKNA, ANKFN1, ANKRD22, ANKRD31, ANKS1A, ANO6, ANP32A, ANP32B, APBB1IP, ARHGAP25, ARHGEF2, ARHGEF3, ARHGEF6, ARHGEF7, ARID1A, ARID5B, ARPP21, ATP2A3, ATP2B4, ATP6V1B2, ATP8A2, B3GALNT2, BACH2, BAHCC1, BCL11A, BCL11B, BCOR, BCR, BIRC3, BTN3A2, C17orf67, C6orf89, CABCOCO1, CAMK1D, CAMK4, CAPG, CASP8, CCDC12, CCDC69, CCDC88C, CCL1, CCND3, CD1A, CD1B, CD1C, CD1D, CD1E, CD2, CD226, CD247, CD28, CD34, CD3E, CD53, CD58, CD69, CD7, CD82, CD8B, CD99, CDCA7, CDH4, CDK5RAP3, CDK6, CELF2, CEP70, CEP85L, CFLAR, CFTR, CHMP4B, CHST11, CLEC16A, CLINT1, CNOT6L, CPT1A, CRTC3, CUX1, CXCR4, CYTH1, DAB2IP, DAD1, DEF6, DIPK1A, DNTT, DOCK10, DPYD, DUSP2, DYRK1A, ELF1, ELMO1, ELOVL5, EMB, ENOSF1, EPS15L1, ERAP1, ERG, ESYT2, ETS1, ETV6, EVL, EXOC4, FADS2, FAM117A, FAM133B, FARSA, FAT1, FAT3, FBLN2, FCHSD2, FGD5, FHIT, FMNL1, FNBP1, FOXJ3, FOXP1, FRMD4A, FTO, FYB1, FYCO1, FZD6, GALNT2, GARIN4, GAS7, GASK1A, GATA3, GFRA1, GLRB, GNAQ, GNG7, GOLGA4, GPR174, GRAP2, GRB2, GRK6, GSE1, GYPC, H1-2, H2AC15, H2BC11, HDAC4, HDAC7, HIVEP2, HIVEP3, HNRNPF, HSF1, IDH2, IFI16, IFTAP, IGF1R, IGF2BP3, IGF2R, IGLL1, IKZF1, IKZF2, INPP4A, INSIG1, IRF2BP2, ITGAL, ITK, ITPR1, JAKMIP1, KCNA6, KIAA1614, KLF12, KLF13, KLHDC4, KSR2, LASP1, LBR, LCP1, LCP2, LDLRAD4, LGALS9, LNPEP, LRRC1, LRRC2, LRRC28, LRRC38, LRRFIP1, MACF1, MACROD2, MACROH2A1, MAL, MAP1LC3B2, MAP4K4, MAPK14, MAPKAPK3, MAPRE2, MBP, MED12L, MFHAS1, MGAT4A, MND1, MOB3A, MOCS1, MSL2, MTCL1, MYH9, MYO18A, MYO1G, MYT1L, NCK2, NDST3, NEIL3, NEK10, NEK7, NFATC1, NKX3-1, NSMCE2, NUCB2, OR10T2, OSBPL3, OSTF1, PAG1, PCNX2, PELI2, PEX5L, PIGV, PIK3R1, PIP4K2A, PITPNM2, PLCL1, PPP6R1, PREX2, PRKAB1, PRKCH, PSAP, PSMA6, PTGER4, PTK2B, PTP4A2, PTPN2, PTPN3, PTPN7, PTPRC, PTPRN2, PTTG1IP, PUDP, PXK, PXYLP1, RAB8B, RAC2, RAP1GDS1, RAPGEF1, RASA3, RASSF5, RBM33, RBM48, RCBTB2, RCSD1, REPIN1, RFX8, RGCC, RGS10, RHBDD1, RHEX, RHOH, RIPOR2, RNLS, RPTOR, RREB1, RRM2, RTN4, RUBCNL, RUFY3, RUNX2, SAMD13, SARDH, SCAI, SEMA4D, SEPHS1, SERINC5, SERPINB8, SFSWAP, SH3KBP1, SH3TC1, SHQ1, SIRPG, SLC25A25, SLC7A5, SMAD2, SMAD6, SMAP2, SMIM3, SOX4, SPPL3, SPRED2, SPSB4, SPTBN1, SRPK2, SSBP2, SSBP3, SSH2, ST8SIA4, STIM1, STK17B, STT3B, SUN5, SYK, SYN3, SYNJ2, TAL1, TBC1D10A, TBC1D19, TBC1D4, TBCD, TBL1XR1, TCF12, TCF7, TENT5C, TFDP2, TGFBR2, THEMIS, TM7SF3, TMEM131L, TMEM18, TMSB4X, TNFAIP8, TNFRSF21, TOX, TPM4, TSPAN7, TTK, TXNRD2, UBASH3A, UBASH3B, UCK2, UGT3A2, USP44, USP7, VANGL1, VAV3, VIPR2, VPS37B, VSX1, WASF2, WIPF1, WT1, WWOX, XBP1, XCL2, YY1, ZAP70, ZBED4, ZC3HAV1, ZGPAT, ZMIZ1, ZNF217, ZNF280D, ZNF445, ZNF521

Column: 3804605.f1.xlsx-Jurkat-CLOSEST_GENE
Caption: Putative super enhancers identified in each of the 7T-ALL cell lines  Click here for additional data file
Genes (543): ABCA4, ABCE1, ABCG1, ABHD17B, ABLIM1, ACADM, ACKR3, ACOT11, ACOT12, ACSF3, ACVR2B, ADAMTS17, ADAR, AEBP1, AFF1, AFF2, AIP, AK8, AKAP11, AKNA, ALG10B, ANAPC1, ANKFN1, ANKRD22, ANO6, ANP32A, ANP32B, ANTXRL, ANXA2R, APBB1IP, APOLD1, ARHGAP25, ARHGDIB, ARHGEF1, ARHGEF2, ARHGEF3, ARHGEF6, ARHGEF7, ARID1A, ARID2, ARID4B, ARID5B, ARL4C, ARL5C, ARL6IP1, ARPP21, ATM, ATP2A3, ATP2B4, B3GALNT2, BACH2, BAHCC1, BCL11A, BCL11B, BCL2, BCL2L14, BCL7A, BCOR, BCR, BICD1, BIN2, BIRC3, BMP10, BNIP2, BTN3A2, C10orf105, C17orf67, C1GALT1, C1orf174, C20orf203, C6orf89, CAMK4, CAPG, CAPSL, CAPZA1, CASP8, CASTOR1, CBFA2T3, CCDC12, CCDC69, CCDC88C, CCL1, CCM2, CCND3, CCR9, CD1A, CD1B, CD1C, CD1D, CD1E, CD2, CD226, CD247, CD28, CD34, CD38, CD3D, CD3E, CD40LG, CD47, CD53, CD69, CD7, CD82, CD8A, CD96, CD99, CDCA7, CDH4, CDK5RAP3, CDK6, CELF2, CEP70, CEP85L, CFLAR, CFTR, CHD1, CHD4, CHMP4B, CHST11, CHST2, CKLF-CMTM1, CKS2, CLCN3, CLINT1, CNOT6L, CORO1A, CORO6, CPT1A, CRTC3, CSK, CTCF, CTHRC1, CUX1, CXCR4, CXorf65, CYFIP2, CYRIA, CYTH1, DAB2IP, DAD1, DCK, DDIT4, DEF6, DENND2D, DIAPH1, DIPK1A, DNAJC5B, DNTT, DOCK10, DUSP2, DYRK1A, E2F2, EDEM1, EDN2, EFCAB14, ELF1, ELMO1, ELOVL5, EMB, ENOSF1, ERAP1, ERG, ESYT2, ETS1, ETV6, EVI2B, EVL, F13A1, F2RL2, FADS2, FAM110C, FAM117A, FAM133B, FAM9C, FARSA, FAT1, FBLN2, FCHSD2, FGR, FMNL1, FNBP1, FOXJ3, FXYD2, FYB1, FYCO1, GALNT2, GARIN4, GAS7, GASK1A, GATA3, GCNT4, GFI1, GFRA1, GIMAP2, GIMAP5, GLB1L3, GLRB, GNA15, GNAQ, GNB1L, GOLGA4, GPR17, GPR174, GPR26, GPR3, GPR68, GRAMD4, GRAP2, GRK2, GRK6, GSE1, GYPC, H1-2, H2AC15, H2BC11, H3C11, H3C4, H4C11, H4C2, H4C5, H4C9, HDAC4, HDAC7, HIRA, HIVEP2, HIVEP3, HNRNPA2B1, HNRNPF, HPS4, HSF1, IDH2, IER2, IFI16, IGF2BP3, IGF2R, IGLL1, IKZF1, IKZF2, IL15, IL32, INPP4A, INSIG1, INTS1, IRF2BP2, ITGA4, ITGAL, ITGB2, ITK, ITM2A, ITPR2, JAKMIP1, JARID2, KAZN, KCNA6, KIAA1614, KLF12, KLF13, KLF2, KLHDC4, KLLN, KRT2, KSR2, LASP1, LAT, LBR, LCK, LCP1, LCP2, LCT, LDLRAD4, LEF1, LGALS9, LIG4, LIME1, LNPEP, LPP, LRP12, LRRC1, LRRC38, LRRFIP1, LZTS1, MACF1, MACROH2A1, MAF, MAL, MAP1LC3B2, MAP3K7, MAP4K4, MAPK13, MAPKAPK3, MAPRE2, MAT2A, MBNL1, MBP, MCHR1, MDM4, MED12L, MEF2D, MFHAS1, MGAT4A, MMP17, MND1, MNS1, MOB3A, MOCS1, MORN3, MRPL16, MSL2, MTCL1, MTIF3, MTNR1A, MTNR1B, MYO18A, MYO18B, MYO1G, MZB1, NCK2, NDST3, NEIL3, NEK10, NEK7, NFATC1, NFATC3, NINJ2, NKX3-1, NOP53, NREP, NSMAF, NTPCR, NUCB2, NXPE2, NXT1, ODAD1, OGN, OR10R2, OR10T2, ORAI2, OSBPL3, OSTF1, PAG1, PALM2AKAP2, PCDH9, PCNX2, PDCD6IP, PELI2, PELO, PEX5L, PFKP, PGPEP1L, PHF19, PIEZO1, PIGV, PIK3R1, PIP4K2A, PITPNM2, PLCL1, PMEPA1, PNRC2, PPM1A, PPP6R1, PRDM1, PRDM8, PREX2, PRKAB1, PRKCH, PRKCQ, PRPF18, PRR23E, PRSS2, PSAP, PSMA1, PSMA6, PSMC4, PTEN, PTGER4, PTK2B, PTP4A2, PTPN2, PTPN3, PTPN7, PTPRC, PTTG1IP, PVRIG, PXDN, PXK, PXYLP1, PYM1, QPRT, RAB8B, RAC2, RAD21, RAG2, RAP1GDS1, RAPGEF1, RASA3, RASSF5, RCBTB2, RCSD1, REPIN1, RESF1, RFX8, RGCC, RGMA, RGS10, RHBDD1, RHEX, RHOH, RIMS2, RIPOR2, RMI1, RNASEH2B, RNF44, RNLS, RORA, RREB1, RRM2, RTN4, RUBCNL, RUFY3, RUNX2, S1PR3, SAMD13, SARDH, SATB1, SAXO6, SCAI, SEC31B, SELP, SELPLG, SEMA4D, SEPHS1, SERINC5, SERPINB8, SH2D1A, SH3KBP1, SH3TC1, SHH, SHISA2, SHQ1, SIRPG, SIVA1, SLA, SLAMF1, SLAMF6, SLC25A19, SLC25A25, SLC25A38, SLC38A11, SLC39A10, SLC7A5, SLIT1, SMAD2, SMAD6, SMAP2, SMIM3, SNRPN, SOCS1, SOX4, SPEN, SPOCD1, SPPL3, SPRED2, SPSB4, SPTBN1, SRPK2, SSBP2, SSH2, ST8SIA4, STAM, STAT5A, STK17B, STT3B, SUN5, SYK, SYNJ2, SYPL1, TAL1, TASP1, TBC1D19, TBC1D2B, TBL1XR1, TCF12, TCF7, TCP11, TENT5C, TEX44, TFDP2, TGFBR2, THEMIS, TIMP3, TM7SF3, TMEM131L, TMEM18, TMSB4X, TNFAIP8, TNFRSF1A, TNFRSF21, TOP1, TOX, TPM4, TRIB1, TRIM14, TRIM8, TSHR, TSPAN7, TTK, UBASH3A, UBASH3B, UBE2J1, UCK2, UGT3A2, UNK, URB2, USP44, USP7, VANGL1, VAV3, VPS37B, VSX1, WDR1, WIPF1, WT1, XBP1, XCL2, XPNPEP2, YY1, ZAP70, ZBED4, ZC3HAV1, ZDHHC19, ZFP36L2, ZFP91, ZMIZ1, ZNF217, ZNF280D, ZNF429, ZNF438, ZNF445, ZNF521, ZNF664, ZNF750, ZNRF1
